Paper: PMC9986671 (part 26 of 57)
Source: Rummagene, which extracts columns of genes from supplementary tables. Genes are given as human symbols even where the study used another organism, and not in the table's order.

Column: 41598_2023_30892_MOESM3_ESM.xlsx-GSE36980-Unnamed_246
Caption: infection (Fig. 1a and Supplementary 1). Pathway Analysis of upregulated genes showed AGE-RAGE and p5**3**  Supplementary Information 3
Genes (11): COA7 CYRIA DDX10 DVL2 KPNB1 LMO4 MAPK9 MTX2 PUS3 UBE2D1 WASL

Column: 41598_2023_30892_MOESM3_ESM.xlsx-GSE36980-Unnamed_247
Caption: infection (Fig. 1a and Supplementary 1). Pathway Analysis of upregulated genes showed AGE-RAGE and p5**3**  Supplementary Information 3
Genes (10): ALG13 BCL2L11 CLSTN2 DNAJC7 GTPBP4 OSBPL8 PRPF3 RAB11A SLC25A40 UGP2

Column: 41598_2023_30892_MOESM3_ESM.xlsx-GSE36980-Unnamed_248
Caption: infection (Fig. 1a and Supplementary 1). Pathway Analysis of upregulated genes showed AGE-RAGE and p5**3**  Supplementary Information 3
Genes (10): ATG12 CAMSAP1 FANCD2 MCM4 PDE6D PMPCB SOCS7 TOR1A TUSC3 ZSCAN9

Column: 41598_2023_30892_MOESM3_ESM.xlsx-GSE36980-Unnamed_249
Caption: infection (Fig. 1a and Supplementary 1). Pathway Analysis of upregulated genes showed AGE-RAGE and p5**3**  Supplementary Information 3
Genes (10): BRPF3 CCDC43 CDIPT CHRM4 HYAL2 KPNA4 MAFG MAP1A UBB ZMAT2

Column: 41598_2023_30892_MOESM3_ESM.xlsx-GSE36980-Unnamed_250
Caption: infection (Fig. 1a and Supplementary 1). Pathway Analysis of upregulated genes showed AGE-RAGE and p5**3**  Supplementary Information 3
Genes (11): CBX3 CTNND2 DNAJC8 KPNA2 RPL26 STK24 TADA1 TMEM38A ZFTRAF1 ZMAT3 ZNRD2

Column: 41598_2023_30892_MOESM3_ESM.xlsx-GSE36980-Unnamed_251
Caption: infection (Fig. 1a and Supplementary 1). Pathway Analysis of upregulated genes showed AGE-RAGE and p5**3**  Supplementary Information 3
Genes (11): CDH8 CRK EIF4G1 JPT1 KLHDC3 MCU PI4K2A RHBDD1 STARD3NL TRAPPC13 VPS33A

Column: 41598_2023_30892_MOESM3_ESM.xlsx-GSE44770-simpleName
Caption: infection (Fig. 1a and Supplementary 1). Pathway Analysis of upregulated genes showed AGE-RAGE and p5**3**  Supplementary Information 3
Genes (27): AR CREB1 E2F1 EGR1 ESR1 GATA1 GATA2 KLF4 MYC NANOG NFE2L2 PPARG RCOR1 REST RUNX1 SALL4 SMAD4 SOX2 SPI1 STAT3 SUZ12 TCF3 TP53 UBTF USF2 ZBTB7A ZNF384

Column: 41598_2023_30892_MOESM3_ESM.xlsx-GSE44770-enrichedTargets
Caption: infection (Fig. 1a and Supplementary 1). Pathway Analysis of upregulated genes showed AGE-RAGE and p5**3**  Supplementary Information 3
Genes (20): ATF1 CHIC1 CHIC2 CYFIP1 EHMT1 FHOD3 GMFG ITSN2 KMT5C POP7 PWWP2B RB1 RPL4 SCARB1 TDRKH TES TESK2 TMEM183A VIT ZFYVE9

Column: 41598_2023_30892_MOESM3_ESM.xlsx-GSE44770-Unnamed_7
Caption: infection (Fig. 1a and Supplementary 1). Pathway Analysis of upregulated genes showed AGE-RAGE and p5**3**  Supplementary Information 3
Genes (25): ATF2 CHIC2 CMAS CRHBP DPYSL4 F11R ITSN2 KMT5C KRTCAP2 MAP3K20 NCKAP1 PTPDC1 PUM3 PWWP2B RASEF RAX RBPJ RPL3 SCOC SLC46A3 TCERG1 TES TESK2 TMEM97 VPS29

Column: 41598_2023_30892_MOESM3_ESM.xlsx-GSE44770-Unnamed_8
Caption: infection (Fig. 1a and Supplementary 1). Pathway Analysis of upregulated genes showed AGE-RAGE and p5**3**  Supplementary Information 3
Genes (27): ACTB ARL6IP1 ATF2 CAPNS1 CHIC1 CHIC2 CLEC10A DPYSL4 GCC2 GMFB H2BC26 HTR6 ITSN2 KMT5B KMT5C MAML1 MAPKBP1 MYLK RBPJ RPL32 SPI1 TESK2 TSEN54 TSKU ZC3H12C ZFYVE9 ZNF292

Column: 41598_2023_30892_MOESM3_ESM.xlsx-GSE44770-Unnamed_9
Caption: infection (Fig. 1a and Supplementary 1). Pathway Analysis of upregulated genes showed AGE-RAGE and p5**3**  Supplementary Information 3
Genes (23): ALCAM CACNA2D1 COMTD1 DPYSL5 ENO1 GMFG HTR7 IFITM2 IPO11 ITSN1 KMT5B NKX1-2 PGAP1 POP1 POP4 RAPGEFL1 RBPJ SCAMP5 SCP2 SPON2 TFRC UXS1 ZMYND8

Column: 41598_2023_30892_MOESM3_ESM.xlsx-GSE44770-Unnamed_10
Caption: infection (Fig. 1a and Supplementary 1). Pathway Analysis of upregulated genes showed AGE-RAGE and p5**3**  Supplementary Information 3
Genes (25): ALKBH3 BACH1 BBX CAPN5 DPYSL4 EHMT1 F11R HNRNPU HTR7 IKZF1 IL4I1 MAML2 MYB PPP4R2 PRKACB PUM3 PWWP2B RNASE4 RPL31 RPL6 SPI1 TMEM97 ZC3H12A ZMYND8 ZNF292

Column: 41598_2023_30892_MOESM3_ESM.xlsx-GSE44770-Unnamed_11
Caption: infection (Fig. 1a and Supplementary 1). Pathway Analysis of upregulated genes showed AGE-RAGE and p5**3**  Supplementary Information 3
Genes (27): ARPC5L CAPNS1 COMTD1 DPYSL5 ELK3 ENO2 F11R FAM234B FNBP4 GHITM GJA1 GLS HTR4 MAP3K20 MLYCD NKX1-2 PRKAB2 PWWP2A RBPJ RFX4 SLC16A6 TESK2 TFRC TSEN54 TSKU ZFYVE26 ZNF608

Column: 41598_2023_30892_MOESM3_ESM.xlsx-GSE44770-Unnamed_12
Caption: infection (Fig. 1a and Supplementary 1). Pathway Analysis of upregulated genes showed AGE-RAGE and p5**3**  Supplementary Information 3
Genes (25): AKT2 CAPNS1 COMTD1 F11R FAM110C FNBP1 GABARAPL2 ICAM1 IL4I1 KMT5B LACTB LIPA MLYCD PDK4 PTPDC1 PUM3 RBPJ RFX3 SKAP2 SLA2 STARD3 TAFA2 TMEM88 TRIM28 UBE2L6

Column: 41598_2023_30892_MOESM3_ESM.xlsx-GSE44770-Unnamed_13
Caption: infection (Fig. 1a and Supplementary 1). Pathway Analysis of upregulated genes showed AGE-RAGE and p5**3**  Supplementary Information 3
Genes (27): ANKFY1 ATF4 ATP5F1C CD2AP CSNK2A1 DAXX GJA1 HTR7 KMT5B LIPA LIPH LONP2 MNX1 MRGPRE NDST4 NFU1 NUB1 PKNOX1 PSMD9 RAVER2 RETREG3 RPS19 SCAMP5 TSEN54 UNC5B ZC3H12C ZFYVE1

Column: 41598_2023_30892_MOESM3_ESM.xlsx-GSE44770-Unnamed_14
Caption: infection (Fig. 1a and Supplementary 1). Pathway Analysis of upregulated genes showed AGE-RAGE and p5**3**  Supplementary Information 3
Genes (27): ACAD11 AKT1 ALKBH5 ANKFY1 BACH1 CACNA2D1 CDCA5 CYP1B1 DNTTIP1 DPYSL4 FNBP4 GPATCH4 HTR6 KMT5B LIPE LIPG NDST1 PIP4K2B PKNOX2 PPP4R2 PRKACB RETREG2 RUFY1 SCAMP5 SCO1 ZFP36 ZFYVE26

Column: 41598_2023_30892_MOESM3_ESM.xlsx-GSE44770-Unnamed_15
Caption: infection (Fig. 1a and Supplementary 1). Pathway Analysis of upregulated genes showed AGE-RAGE and p5**3**  Supplementary Information 3
Genes (28): AKT3 ALKBH5 ANKS1B CD2AP COMTD1 DPYSL4 EPHB2 FNBP1 GBA2 GSTK1 HELB HNRNPR LIPC LIPH LSM11 MIA2 ORAI3 PDGFA PSMD7 RETREG3 RNASE6 SAMD12 SCAMP4 SLC39A8 STMN1 UNC5B ZMIZ1 ZNF18

Column: 41598_2023_30892_MOESM3_ESM.xlsx-GSE44770-Unnamed_16
Caption: infection (Fig. 1a and Supplementary 1). Pathway Analysis of upregulated genes showed AGE-RAGE and p5**3**  Supplementary Information 3
Genes (28): AKT3 ALKBH5 AP1S2 CACNA2D1 CUBN DPYSL5 EML4 FGFR1OP2 FNBP1 GBP6 LIPE MEF2C MLYCD PKNOX2 PRKAR1A PRSS8 PSMD7 RETREG2 RFX1 RPS6KA3 SLC12A7 SLCO5A1 STARD5 SUSD6 TFG TMEM97 TNS3 TXNIP

Column: 41598_2023_30892_MOESM3_ESM.xlsx-GSE44770-Unnamed_17
Caption: infection (Fig. 1a and Supplementary 1). Pathway Analysis of upregulated genes showed AGE-RAGE and p5**3**  Supplementary Information 3
Genes (28): ANKFY1 ATF3 BAZ2B CAPNS1 CD2AP ESX1 FAM234B GABARAPL1 GBP6 IER5 KRTCAP2 LIPC MAGI1 MBNL1 MYC NOCT ORAI1 PKNOX1 PSMD7 RFX4 RNASE4 RPL36 RPL8 RUFY1 RUFY2 STARD8 UNC5A ZC3H12A

Column: 41598_2023_30892_MOESM3_ESM.xlsx-GSE44770-Unnamed_18
Caption: infection (Fig. 1a and Supplementary 1). Pathway Analysis of upregulated genes showed AGE-RAGE and p5**3**  Supplementary Information 3
Genes (27): ACSL5 ATF4 CACNA2D3 CREB3L2 DAPK1 FIBCD1 FNBP1 GABARAPL2 HOXA2 HOXA5 LUC7L MEF2C MYC NLRX1 PRKACA RC3H2 RETREG2 RFX2 RPL6 RUFY4 SCO1 TMEM79 TRIM25 WSB2 ZC3H11A ZC3HAV1 ZNF605

Column: 41598_2023_30892_MOESM3_ESM.xlsx-GSE44770-Unnamed_19
Caption: infection (Fig. 1a and Supplementary 1). Pathway Analysis of upregulated genes showed AGE-RAGE and p5**3**  Supplementary Information 3
Genes (26): AKT1 AKT2 BORCS5 CACNA2D1 CLNS1A COL23A1 CYP1B1 FIBCD1 H2BC26 HDGFL3 HPCAL1 MED4 ORAI3 PIM1 PRKACB PWWP2A RFX1 RPL7 SAR1A SCAMP3 SLBP SLC12A6 SUSD6 TRIM22 UNC5A UNC5B

Column: 41598_2023_30892_MOESM3_ESM.xlsx-GSE44770-Unnamed_20
Caption: infection (Fig. 1a and Supplementary 1). Pathway Analysis of upregulated genes showed AGE-RAGE and p5**3**  Supplementary Information 3
Genes (25): BAZ2B CACNA2D1 CACNA2D4 CYP27A1 DDIT4 EML4 FGFR1OP2 FNBP4 HOXA4 HPCAL1 HPCAL4 KPNA4 PKNOX1 PRKACA PRKCI RABL3 RFX1 RFX2 SCAMP4 SET SUSD6 TRIM26 UGT8 UNC50 UNC5C

Column: 41598_2023_30892_MOESM3_ESM.xlsx-GSE44770-Unnamed_21
Caption: infection (Fig. 1a and Supplementary 1). Pathway Analysis of upregulated genes showed AGE-RAGE and p5**3**  Supplementary Information 3
Genes (24): ACOT7 ATF3 ATF4 CACNA2D3 CHID1 CRABP1 DAPK1 GAPVD1 GJA1 HSPG2 IER3 LETMD1 LUC7L MTHFD1 PADI2 PDGFC RUFY1 SEC63 SLC34A3 STARD3 TOM1L2 UNC5D UQCRC2 ZC3HAV1

Column: 41598_2023_30892_MOESM3_ESM.xlsx-GSE44770-Unnamed_22
Caption: infection (Fig. 1a and Supplementary 1). Pathway Analysis of upregulated genes showed AGE-RAGE and p5**3**  Supplementary Information 3
Genes (26): ATF4 BORCS5 CDCA7 CH25H CRABP2 EPHA4 GABARAPL2 HESX1 HSPG2 OPTN PAQR8 PDYN PRKCE PSMD7 RAB31 RFX3 SAP30BP SCAMP1 SET SLC11A1 STARD4 TFR2 TMEM126B WDR82 WSB2 ZC3H11A

Column: 41598_2023_30892_MOESM3_ESM.xlsx-GSE44770-Unnamed_23
Caption: infection (Fig. 1a and Supplementary 1). Pathway Analysis of upregulated genes showed AGE-RAGE and p5**3**  Supplementary Information 3
Genes (28): ATF3 ATG10 BCR CCBE1 DAAM1 DAXX DDX10 FNBP1 HPCAL4 KCNMB4 MELTF MPPE1 MYNN ORAI3 PDGFA PRKCI PSME3 RFX3 RFX4 RHOT1 RPL36 RUFY1 SF1 SLC9A8 TPD52 UNC5B ZC3H11A ZNF276

Column: 41598_2023_30892_MOESM3_ESM.xlsx-GSE44770-Unnamed_24
Caption: infection (Fig. 1a and Supplementary 1). Pathway Analysis of upregulated genes showed AGE-RAGE and p5**3**  Supplementary Information 3
Genes (28): ABCB6 ACOT7 ACTN4 CRABP1 DDIT4 DNTTIP1 EID2 EPHA7 HPCAL1 IFT80 LRRC37B LUC7L MCTS1 MEPCE MTMR1 MTMR2 ORAI2 PDGFA RNF216 RPL23 SLCO2A1 SLCO5A1 STARD4 SUSD6 TARS3 TFR2 ZFYVE21 ZSCAN22

Column: 41598_2023_30892_MOESM3_ESM.xlsx-GSE44770-Unnamed_25
Caption: infection (Fig. 1a and Supplementary 1). Pathway Analysis of upregulated genes showed AGE-RAGE and p5**3**  Supplementary Information 3
Genes (28): AARSD1 ABCB8 ACTL7B CTAGE1 DDIT4 EIF1AX EPB41L2 FNDC3B GPR37L1 GSTM2 LYPD1 MTMR4 PARD3 PGR PRR13 RBSN RFX3 RFX4 RNASE4 RPL38 SHMT2 SLC5A1 TMEM126A TXNIP UNC5B ZNF25 ZNF274 ZNF282

Column: 41598_2023_30892_MOESM3_ESM.xlsx-GSE44770-Unnamed_26
Caption: infection (Fig. 1a and Supplementary 1). Pathway Analysis of upregulated genes showed AGE-RAGE and p5**3**  Supplementary Information 3
Genes (28): AARSD1 ACTN1 AGTR1 ANK2 ATF6 BAZ2B CDCA5 CIAO1 CLPS CNBD1 GATA2 GATA3 HECW2 IGSF3 JAG1 LRPAP1 MAP1S MED6 MRPL14 RDH10 RFX1 RNASE6 RPL37 SFMBT2 TMEM126A TMEM126B TTYH2 ZNF25

Column: 41598_2023_30892_MOESM3_ESM.xlsx-GSE44770-Unnamed_27
Caption: infection (Fig. 1a and Supplementary 1). Pathway Analysis of upregulated genes showed AGE-RAGE and p5**3**  Supplementary Information 3
Genes (22): AGTR1 ANK3 AR BAZ2A CDCA5 DUS4L GABARAP JUP MED4 MPPE1 MTMR2 MYL6 PIP5K1B PRKCE PSEN2 RNASE4 RPL24 SET SKAP2 TFR2 TIPARP ZC3HAV1

Column: 41598_2023_30892_MOESM3_ESM.xlsx-GSE44770-Unnamed_28
Caption: infection (Fig. 1a and Supplementary 1). Pathway Analysis of upregulated genes showed AGE-RAGE and p5**3**  Supplementary Information 3
Genes (26): ASPHD1 ATF4 BTC DDX11 EBF1 ENTHD1 ENTPD6 EPB41L5 GATA2 IER2 IL20RA ITPR1 MELTF MIA2 MRPL13 NUP98 PBX3 PLA2G6 PRKAR2A SCAMP1 SKAP1 SLC5A8 TIPARP TMEM126B TRIM13 ZC3HAV1

Column: 41598_2023_30892_MOESM3_ESM.xlsx-GSE44770-Unnamed_29
Caption: infection (Fig. 1a and Supplementary 1). Pathway Analysis of upregulated genes showed AGE-RAGE and p5**3**  Supplementary Information 3
Genes (26): ABCB6 ALG14 BORCS5 CLPX CYP2E1 EBF1 EPB41L5 ERLIN1 FN1 FNBP4 MTHFD1 MTHFD2 MTMR3 MTMR4 NOLC1 PBX3 PDGFC PRKCD PSME3 RBCK1 RNF214 SKAP1 SLC30A10 TCERG1L TRIM11 VTCN1

Column: 41598_2023_30892_MOESM3_ESM.xlsx-GSE44770-Unnamed_30
Caption: infection (Fig. 1a and Supplementary 1). Pathway Analysis of upregulated genes showed AGE-RAGE and p5**3**  Supplementary Information 3
Genes (27): ADAMTS19 CHID1 CYB5R1 DYNC1LI1 EIF5 ENTHD1 FBXO15 FLII GATA2 GPLD1 HS3ST3A1 KCNMB2 LARP7 LETMD1 LNPEP MED4 MRPL13 PDGFA PLA2G6 PRR12 RFX2 RFX4 RFX5 RHOT1 SFN TFR2 ZNF24

Column: 41598_2023_30892_MOESM3_ESM.xlsx-GSE44770-Unnamed_31
Caption: infection (Fig. 1a and Supplementary 1). Pathway Analysis of upregulated genes showed AGE-RAGE and p5**3**  Supplementary Information 3
Genes (27): ABCB5 ADAMTS17 ARID5B ATF6 CAVIN2 CDCA4 CFB DDIT4 DDX17 EIF2AK4 EPB41L3 FLI1 GATA1 GRPEL2 LTA4H MRPL12 MTMR3 PRKAR1A PRR13 RNF216 RUFY3 SCAMP1 SCRIB SHMT1 SLC5A1 TBL2 ZFP36L1

Column: 41598_2023_30892_MOESM3_ESM.xlsx-GSE44770-Unnamed_32
Caption: infection (Fig. 1a and Supplementary 1). Pathway Analysis of upregulated genes showed AGE-RAGE and p5**3**  Supplementary Information 3
Genes (27): ABCB4 ABCB5 ARMC6 ATF7 C3 EPB41L2 GATA3 IQGAP2 JAG1 JUN LLGL1 LYN LYPD1 MAP1S MED4 MEPCE MLLT11 PARD3 PKIA PPFIBP1 PRKAR2B PRKCA RNF121 RUNX1 SUSD6 ZBTB7A ZNF277

Column: 41598_2023_30892_MOESM3_ESM.xlsx-GSE44770-Unnamed_33
Caption: infection (Fig. 1a and Supplementary 1). Pathway Analysis of upregulated genes showed AGE-RAGE and p5**3**  Supplementary Information 3
Genes (27): ABCB6 ARF4 BLZF1 CAVIN2 CGGBP1 COPS7A DDIT4 EML3 FASN FN1 FXR1 HMBS JUP MLLT10 MTMR2 NEBL NGFR OAZ1 ORAI2 PDGFC PRDM14 PRPSAP1 RDH14 RPL23 RUNX3 SHOX2 ZC3HAV1

Column: 41598_2023_30892_MOESM3_ESM.xlsx-GSE44770-Unnamed_34
Caption: infection (Fig. 1a and Supplementary 1). Pathway Analysis of upregulated genes showed AGE-RAGE and p5**3**  Supplementary Information 3
Genes (28): AGTR1 ATG5 CD2AP CDCA5 FN1 GALNT17 JUP LARP7 MRPL14 MTMR6 MTMR9 OAZ2 PBX3 PIGP PLA2G6 RNF217 SF1 SHB SLC30A10 SOX12 STXBP3 SUCLG2 SUSD6 TBPL1 TTYH3 UBB UCK2 ZNF260

Column: 41598_2023_30892_MOESM3_ESM.xlsx-GSE44770-Unnamed_35
Caption: infection (Fig. 1a and Supplementary 1). Pathway Analysis of upregulated genes showed AGE-RAGE and p5**3**  Supplementary Information 3
Genes (27): ATF4 B3GALNT2 BMF CLNS1A DDIT4 EML4 GABARAP GATA2 GJC1 HHLA2 LNPEP MAOB MED12 MRPL15 MRPL18 MYCN NCAPH2 NR2F1 NR2F2 PADI2 PBX2 PKIA PRKAG1 PRKCQ THY1 TMEM126B VTI1A

Column: 41598_2023_30892_MOESM3_ESM.xlsx-GSE44770-Unnamed_36
Caption: infection (Fig. 1a and Supplementary 1). Pathway Analysis of upregulated genes showed AGE-RAGE and p5**3**  Supplementary Information 3
Genes (27): ABTB3 ATF6 CDCA4 CIAO1 CLPP EIF2AK4 GATA3 GSTM4 IQGAP2 LDHB LNPEP MRPL18 MRPL34 PANX1 PIP5K1B PLA2G6 PREB SAR1A SCN8A SFXN1 SLC5A3 SNUPN ST3GAL1 TLN1 VANGL1 VPS25 YME1L1

Column: 41598_2023_30892_MOESM3_ESM.xlsx-GSE44770-Unnamed_37
Caption: infection (Fig. 1a and Supplementary 1). Pathway Analysis of upregulated genes showed AGE-RAGE and p5**3**  Supplementary Information 3
Genes (28): ABCB5 ABTB2 ATG5 ATP5ME BANP CREBBP CYB5R1 DPYS FLRT3 GATA1 IL6ST LRPAP1 MLLT11 MRPL18 NR2F2 OAZ2 OBSL1 PADI1 PLA2G6 PRRT1 SLC5A5 SMPD3 SRFBP1 SUSD6 TUBA1C UCK2 ZNF34 ZNF398

Column: 41598_2023_30892_MOESM3_ESM.xlsx-GSE44770-Unnamed_38
Caption: infection (Fig. 1a and Supplementary 1). Pathway Analysis of upregulated genes showed AGE-RAGE and p5**3**  Supplementary Information 3
Genes (28): ADAMTS14 ADAMTS16 AMZ2 ATF3 ATF4 BCL10 DDIT4 EIF6 FIGNL1 GRIN2A GSTM3 IGSF6 JUN LYN MED13 MEPCE MOV10 MTMR9 PKIA PKIB PMM2 RPL26 SLC27A2 SLC5A3 SNX10 TTYH3 TUBA1B VANGL1

Column: 41598_2023_30892_MOESM3_ESM.xlsx-GSE44770-Unnamed_39
Caption: infection (Fig. 1a and Supplementary 1). Pathway Analysis of upregulated genes showed AGE-RAGE and p5**3**  Supplementary Information 3
Genes (28): BAZ2A CDCA5 CFTR FUCA2 FXYD7 GSTM2 HIF1A JUP KCNMB1 LTA4H MOV10 MRPL40 MYNN PRKAR2B PSMG1 RHOT1 RPL29 SDC4 SFXN1 SLC30A10 SMPD1 TFCP2L1 TMEM126A TTYH2 UCK2 VPS28 XBP1 ZSCAN10

Column: 41598_2023_30892_MOESM3_ESM.xlsx-GSE44770-Unnamed_40
Caption: infection (Fig. 1a and Supplementary 1). Pathway Analysis of upregulated genes showed AGE-RAGE and p5**3**  Supplementary Information 3
Genes (28): ABCB8 AFAP1L2 ATG5 CDCA7 CYB5R1 EDEM1 ENOPH1 EPHA2 EZH1 FAT4 FXYD3 FXYD4 LRRC2 MAML3 MRPL16 MYO6 PDE1B PDGFC PIP5K1B PLA2G5 PRKAR2A PRPSAP1 PRRT3 RPL28 SFXN5 SH3BGRL3 SKAP2 TBL2

Column: 41598_2023_30892_MOESM3_ESM.xlsx-GSE44770-Unnamed_41
Caption: infection (Fig. 1a and Supplementary 1). Pathway Analysis of upregulated genes showed AGE-RAGE and p5**3**  Supplementary Information 3
Genes (25): ANAPC10 APPL1 BAZ2B CDC42SE1 EZH2 FASN FLI1 GLIS3 HEXB HEXIM2 JAG1 KCNC2 KCNMB2 LARP1 LYN MRPL14 MTMR4 PCMTD1 PIP5K1B RHOT1 SHF SLBP STARD13 UBE2J1 ZNF397

Column: 41598_2023_30892_MOESM3_ESM.xlsx-GSE44770-Unnamed_42
Caption: infection (Fig. 1a and Supplementary 1). Pathway Analysis of upregulated genes showed AGE-RAGE and p5**3**  Supplementary Information 3
Genes (28): CADM1 CHST11 CNOT6L FLI1 GOT1 HACE1 HESX1 HEY1 KCNC3 KCNC4 MTMR4 NCAPG2 NMT2 PBX2 PLA2G6 PPFIBP2 RHOT1 RRAD S100A13 SEC14L1 SET SFXN2 SFXN5 SS18 TWF1 ZC3HAV1 ZNF148 ZNF395

Column: 41598_2023_30892_MOESM3_ESM.xlsx-GSE44770-Unnamed_43
Caption: infection (Fig. 1a and Supplementary 1). Pathway Analysis of upregulated genes showed AGE-RAGE and p5**3**  Supplementary Information 3
Genes (27): ABCA4 DRC8 DUSP2 DZIP3 FIGNL1 FLI1 GPR12 GREB1 INPP5B IQGAP2 MRPL12 NLRX1 PIGP PIK3R1 PLPP4 PRKAG2 PTPMT1 RING1 RPLP1 SEH1L SLAMF7 TBL2 TMEM51 TSPAN9 UCK2 ZNF148 ZNF251

Column: 41598_2023_30892_MOESM3_ESM.xlsx-GSE44770-Unnamed_44
Caption: infection (Fig. 1a and Supplementary 1). Pathway Analysis of upregulated genes showed AGE-RAGE and p5**3**  Supplementary Information 3
Genes (26): AAAS ADRB2 ARHGAP1 BLOC1S2 CS DCDC2 FAT3 FIGNL1 FN1 HOXC5 IQGAP2 LY9 MED16 MRPL36 NEFL NKX2-2 NRBF2 PBX3 PEAR1 PKIG RING1 RMI1 RREB1 SAR1B SHMT2 SRPK2

Column: 41598_2023_30892_MOESM3_ESM.xlsx-GSE44770-Unnamed_45
Caption: infection (Fig. 1a and Supplementary 1). Pathway Analysis of upregulated genes showed AGE-RAGE and p5**3**  Supplementary Information 3
Genes (26): CDCA5 CIAO1 DUSP1 DYNC2LI1 EGR1 EIF5 EZH1 HEXB HOXC12 IRAG1 JUN KCNMB2 MCTS1 MECP2 MRPL36 NR2F1 NR2F2 PCMTD1 PDGFC PLCG1 PLD1 S100A10 SHMT1 SLC16A10 SNX10 SNX11

Column: 41598_2023_30892_MOESM3_ESM.xlsx-GSE44770-Unnamed_46
Caption: infection (Fig. 1a and Supplementary 1). Pathway Analysis of upregulated genes showed AGE-RAGE and p5**3**  Supplementary Information 3
Genes (28): ADAMTS17 ARHGAP1 ATP6V0A4 DHCR24 EDEM1 EGR2 FZD2 HOXC10 HOXC11 HOXC12 LPP MESD MRPL42 MYO6 NR2F2 PBX4 PRELID2 PRPSAP1 RDH10 SASS6 SFXN5 SHB SHMT1 SLC39A10 SPHK1 TFCP2L1 UGT8 ZBTB7A

Column: 41598_2023_30892_MOESM3_ESM.xlsx-GSE44770-Unnamed_47
Caption: infection (Fig. 1a and Supplementary 1). Pathway Analysis of upregulated genes showed AGE-RAGE and p5**3**  Supplementary Information 3
Genes (28): AFAP1L2 AMZ2 ARHGAP6 ARHGAP9 BAZ1A BBC3 CDCA7 CGN CYB5R3 DDA1 FZD8 GRIN2C HEXIM2 HOXC12 JUN KCNN3 KRCC1 MRPL45 NETO2 NKX2-1 PIGZ PRKAG2 RCSD1 RDH11 RIPK3 SLC16A11 TUBA1B ZBTB7A

Column: 41598_2023_30892_MOESM3_ESM.xlsx-GSE44770-Unnamed_48
Caption: infection (Fig. 1a and Supplementary 1). Pathway Analysis of upregulated genes showed AGE-RAGE and p5**3**  Supplementary Information 3
Genes (28): ATG5 ATG7 ATIC CREBBP DLGAP1 DUSP1 ESR1 GADD45B HOXC10 JOSD1 KCNMB2 L1CAM LNPEP LRRC2 MAP4 MRPL41 NOLC1 PBX1 PIGT PPP4C RTN4 SERPINH1 SHE SIRT1 SMPD2 SNX10 STARD13 ZNF32

Column: 41598_2023_30892_MOESM3_ESM.xlsx-GSE44770-Unnamed_49
Caption: infection (Fig. 1a and Supplementary 1). Pathway Analysis of upregulated genes showed AGE-RAGE and p5**3**  Supplementary Information 3
Genes (27): ATRIP CDC42EP3 CEP70 CLUL1 COL1A2 COPS7A CYP4F8 HEXIM2 JUP KCNN4 LRRC40 MED13 MED26 MTMR14 NDFIP1 RPL41 SHE SHF SLC16A10 SMPD4 STK38L TFCP2L1 TRERF1 TUBA1C VANGL1 VTI1A ZFP36L1

Column: 41598_2023_30892_MOESM3_ESM.xlsx-GSE44770-Unnamed_50
Caption: infection (Fig. 1a and Supplementary 1). Pathway Analysis of upregulated genes showed AGE-RAGE and p5**3**  Supplementary Information 3
Genes (25): ABCA1 ARHGAP1 ATIC BMP7 CHST6 CREBBP CTCF DRC8 ELOVL6 FASTK H3-3A HEXIM2 HMOX1 IRAG1 JAG1 MOV10 MRPL21 PELI1 PLA2G6 SHE SHH SLC7A6 SOCS3 ZBTB7B ZNF384

Column: 41598_2023_30892_MOESM3_ESM.xlsx-GSE44770-Unnamed_51
Caption: infection (Fig. 1a and Supplementary 1). Pathway Analysis of upregulated genes showed AGE-RAGE and p5**3**  Supplementary Information 3
Genes (27): AAAS CHAF1A EFNA1 FOS FZD1 FZD4 GPR12 H3C10 HNRNPL HOMER1 HOXC12 IL31RA JAG1 LDHB NEFL NHSL1 PICK1 PKIA PRKAG2 PRPF38B PSMG1 PTRH2 RAB3IL1 RPLP2 RREB1 SH3BGRL3 UCK2

Column: 41598_2023_30892_MOESM3_ESM.xlsx-GSE44770-Unnamed_52
Caption: infection (Fig. 1a and Supplementary 1). Pathway Analysis of upregulated genes showed AGE-RAGE and p5**3**  Supplementary Information 3
Genes (26): ACTL6A CREBBP DAP DLGAP1 DLGAP2 EHD1 ENOPH1 ERLIN1 FAT4 FXYD4 GJB5 JAK1 L2HGDH LRRC2 N4BP2 NEBL NEFM NTNG1 PMM2 PRPF38A SLC39A13 SLC39A14 SNX10 TIPARP UBR5 ZSCAN10

Column: 41598_2023_30892_MOESM3_ESM.xlsx-GSE44770-Unnamed_53
Caption: infection (Fig. 1a and Supplementary 1). Pathway Analysis of upregulated genes showed AGE-RAGE and p5**3**  Supplementary Information 3
Genes (27): AACS ARHGAP6 ATP23 CS CXCL12 DLGAP2 DUSP3 DUSP6 DYM EDEM1 ENOPH1 FOS GPR39 JUP LIN52 MAD2L1BP MEX3C MRPL24 MRPL45 NDFIP1 PRRT3 PSMG3 SNAI1 SPTBN1 TIPARP VAMP4 ZBTB7B

Column: 41598_2023_30892_MOESM3_ESM.xlsx-GSE44770-Unnamed_54
Caption: infection (Fig. 1a and Supplementary 1). Pathway Analysis of upregulated genes showed AGE-RAGE and p5**3**  Supplementary Information 3
Genes (28): ARHGAP5 BCL6 CAMTA1 CDC6 CHST8 DRC3 DUSP1 DUSP2 DUSP9 EEA1 FOSL2 FXYD6 FZD5 FZD8 GPR19 JAG1 LRRC1 LRRC43 LRRC45 NCAPH2 NR2F2 POU5F1 SFXN1 SLC29A1 SNUPN STARD13 TP53I13 ZNF146

Column: 41598_2023_30892_MOESM3_ESM.xlsx-GSE44770-Unnamed_55
Caption: infection (Fig. 1a and Supplementary 1). Pathway Analysis of upregulated genes showed AGE-RAGE and p5**3**  Supplementary Information 3
Genes (27): AREG BCL11B DUSP1 DUSP4 ELOVL5 FLI1 GPRC5C GSTO1 H2BC21 LARP7 MED26 MED29 MLLT11 NDFIP1 NFATC2 NOC4L PIGS PYGB RARG RCAN2 SHF SLC19A2 SLC6A6 TIMCC TIPARP TUBA1C ZFHX3

Column: 41598_2023_30892_MOESM3_ESM.xlsx-GSE44770-Unnamed_56
Caption: infection (Fig. 1a and Supplementary 1). Pathway Analysis of upregulated genes showed AGE-RAGE and p5**3**  Supplementary Information 3
Genes (28): AACS ARF4 BCL2 CDKN1A CTBS DUSP2 DUSP3 ELOVL6 FOSL2 FOXF1 HEXB HOMER2 MAMDC2 MRPL28 NDFIP1 PAFAH1B1 PBX1 PBX3 PKIB PRPF38B SIRT2 SLC7A5 STAG2 STX6 TEX10 TMEFF1 TUBA1C VANGL1

Column: 41598_2023_30892_MOESM3_ESM.xlsx-GSE44770-Unnamed_57
Caption: infection (Fig. 1a and Supplementary 1). Pathway Analysis of upregulated genes showed AGE-RAGE and p5**3**  Supplementary Information 3
Genes (28): ABTB2 BDH1 BTG1 CTRL DUSP1 ELOVL7 GPR26 HNRNPL ID3 JAK1 KCND2 KIRREL1 LRRN2 MAD2L1BP MRPL33 NSUN6 PA2G4 PLK2 PSMA1 SAMD8 SETX SLC7A5 SNF8 SNX10 SPHK1 TUBA1B UCK2 ZSWIM6

Column: 41598_2023_30892_MOESM3_ESM.xlsx-GSE44770-Unnamed_58
Caption: infection (Fig. 1a and Supplementary 1). Pathway Analysis of upregulated genes showed AGE-RAGE and p5**3**  Supplementary Information 3
Genes (27): CDC42EP4 CNTNAP1 CTF1 EEA1 EIF5 ELOVL6 HBP1 JOSD1 KCNC2 KCND3 LARP4 LNPEP LRRC39 MESD MRPL23 MRPL30 NEFL PARP16 PIGA PLSCR1 PNPT1 SLC35E4 SLC39A13 TEX10 TFCP2L1 VANGL1 ZSWIM7

Column: 41598_2023_30892_MOESM3_ESM.xlsx-GSE44770-Unnamed_59
Caption: infection (Fig. 1a and Supplementary 1). Pathway Analysis of upregulated genes showed AGE-RAGE and p5**3**  Supplementary Information 3
Genes (28): ABCA7 BAZ1A CDC6 ECHDC3 FAM111A FOS GSTO2 HNRNPL KLHL25 LIF MED25 MRPL24 MRPL37 NHSL1 ODC1 PIGG PIGP PPFIBP1 RPLP1 SAMD1 SASS6 SERPINA1 SFXN1 SLC39A11 SLC39A14 SPHK1 TMEM106C TSPO

Column: 41598_2023_30892_MOESM3_ESM.xlsx-GSE44770-Unnamed_60
Caption: infection (Fig. 1a and Supplementary 1). Pathway Analysis of upregulated genes showed AGE-RAGE and p5**3**  Supplementary Information 3
Genes (28): ATAD2 BDH2 CBX4 DNAAF11 DUSP6 F3 FHL2 GABRB3 GMIP HBP1 IRAG1 IRF2BP2 L1CAM MOCS2 MRPL39 PARP12 PCMTD1 PLAGL2 PPFIBP2 SLC29A1 SLC6A1 SPHK2 TBL3 TMC8 TMEFF2 TMEM106A TMEM44 UCK2

Column: 41598_2023_30892_MOESM3_ESM.xlsx-GSE44770-Unnamed_61
Caption: infection (Fig. 1a and Supplementary 1). Pathway Analysis of upregulated genes showed AGE-RAGE and p5**3**  Supplementary Information 3
Genes (28): CIMAP1C DCBLD1 DUSP8 EGLN3 EIF5 ELOF1 ELOVL5 EXT1 FLVCR1 GFPT2 HNRNPL IDUA LRRC2 NMT1 PCTP PIGU PKIA PSMG1 PUM1 RAB3IL1 RPS27L SFXN2 SLC18A3 SLC7A5 SLC7A8 SNX10 TOMM40L ZBTB35

Column: 41598_2023_30892_MOESM3_ESM.xlsx-GSE44770-Unnamed_62
Caption: infection (Fig. 1a and Supplementary 1). Pathway Analysis of upregulated genes showed AGE-RAGE and p5**3**  Supplementary Information 3
Genes (28): ABCB10 ABCB11 BTG2 CDC42SE2 CHST8 COL1A1 DLGAP1 EFCAB6 EHD1 ETFB HPS3 HYOU1 MMP16 PGAM1 PKIG PM20D2 POU5F1 PSMG1 RAPGEF2 SERPINA1 SEZ6 SHF SIRT1 SLC16A1 SLC7A1 TBL2 TMEFF1 TMEM53

Column: 41598_2023_30892_MOESM3_ESM.xlsx-GSE44770-Unnamed_63
Caption: infection (Fig. 1a and Supplementary 1). Pathway Analysis of upregulated genes showed AGE-RAGE and p5**3**  Supplementary Information 3
Genes (26): ABTB2 ASNS CENPB CLTC EEA1 ETNK1 EZH1 FOSL1 GPR19 IKBKG KCNC2 LITAF MED12 MESD MMP11 MMP15 MSRA RAB3IL1 SHB SIRT2 SLC6A9 SLC7A1 SLC7A3 TINAGL1 VAMP4 YPEL5

Column: 41598_2023_30892_MOESM3_ESM.xlsx-GSE44770-Unnamed_64
Caption: infection (Fig. 1a and Supplementary 1). Pathway Analysis of upregulated genes showed AGE-RAGE and p5**3**  Supplementary Information 3
Genes (26): ADK ANLN APPL2 ARF4 CRAT DLD ELOVL6 FASN GGA2 GLT1D1 KCNC4 LGMN LSM4 MED28 MLLT11 OAF PEDS1 PRAM1 RIPK3 RPLP1 RYR3 SLMAP SPP1 TCN2 TMEFF1 TRIM8

Column: 41598_2023_30892_MOESM3_ESM.xlsx-GSE44770-Unnamed_65
Caption: infection (Fig. 1a and Supplementary 1). Pathway Analysis of upregulated genes showed AGE-RAGE and p5**3**  Supplementary Information 3
Genes (28): AP2S1 ARF1 ARHGAP9 CPEB2 DENND1B DUSP4 EMP3 FAM117A FMN2 GPRC5A IFT140 JAM2 JPH3 MEX3B MMP17 PPARA PPARD PRKAG2 RAPGEF3 RERG SASS6 SECTM1 SMAD7 STAG1 TRIM2 TUBA1C YPEL1 YPEL3

Column: 41598_2023_30892_MOESM3_ESM.xlsx-GSE44770-Unnamed_66
Caption: infection (Fig. 1a and Supplementary 1). Pathway Analysis of upregulated genes showed AGE-RAGE and p5**3**  Supplementary Information 3
Genes (27): ABCC12 BTG2 CRB2 DRC8 DUSP1 EGLN3 EIF5 FOS GIPC1 GPHN LRCH1 MMP24 NAB2 PIGT PKN2 PKN3 PPARA PRKAG1 PSMG1 RABAC1 SHB SLC7A7 TFCP2L1 TMC8 UCP3 WDR47 ZCWPW1

Column: 41598_2023_30892_MOESM3_ESM.xlsx-GSE44770-Unnamed_67
Caption: infection (Fig. 1a and Supplementary 1). Pathway Analysis of upregulated genes showed AGE-RAGE and p5**3**  Supplementary Information 3
Genes (26): ASGR2 BBC3 BCL6 CDC42EP4 CDKN1A CHST2 FASN GMIP JAM3 LEO1 LGR4 LRRC1 LRRC49 MRPL37 MTMR14 NEFL ODC1 RIOK1 RPLP1 SNAI1 STAT3 TMEM43 TRUB2 UBE2D1 URM1 ZNF251

Column: 41598_2023_30892_MOESM3_ESM.xlsx-GSE44770-Unnamed_68
Caption: infection (Fig. 1a and Supplementary 1). Pathway Analysis of upregulated genes showed AGE-RAGE and p5**3**  Supplementary Information 3
Genes (27): ADK ARHGAP5 ARMC10 BRD2 BTG1 CDC42EP3 CENPT DUSP6 ELL EMB ERO1A GIPC2 GLI2 HOXC10 LRRC32 MAMDC2 MED10 MEF2D PTAFR PTBP1 REL SAMD5 SHE SNX30 TMC6 TMEM60 ZNF451

Column: 41598_2023_30892_MOESM3_ESM.xlsx-GSE44770-Unnamed_69
Caption: infection (Fig. 1a and Supplementary 1). Pathway Analysis of upregulated genes showed AGE-RAGE and p5**3**  Supplementary Information 3
Genes (28): AACS ABCB11 ARHGAP6 CASP7 CLTC CTCF ETFRF1 FAM117A FOS GSTO1 ID3 JARID2 KCNA1 KCNC2 LHX2 LRRC1 MBD4 NEFL NUF2 PSMA5 RIF1 SHH SLC29A1 SLC39A10 SPDEF UNC119 UNG YY1

Column: 41598_2023_30892_MOESM3_ESM.xlsx-GSE44770-Unnamed_70
Caption: infection (Fig. 1a and Supplementary 1). Pathway Analysis of upregulated genes showed AGE-RAGE and p5**3**  Supplementary Information 3
Genes (28): ATAD5 BBC3 BCL3 CENPL CTLA4 DENND2A DLGAP1 ENOPH1 FSTL1 FXYD5 KCNA2 LRRC27 MRPL52 MRPL55 PAFAH1B3 PCM1 PCMTD2 PDCD7 PIGP PTPRM RPS20 SH3PXD2A SLK SNX11 SNX27 SUMF2 TMC6 TUBA1C

Column: 41598_2023_30892_MOESM3_ESM.xlsx-GSE44770-Unnamed_71
Caption: infection (Fig. 1a and Supplementary 1). Pathway Analysis of upregulated genes showed AGE-RAGE and p5**3**  Supplementary Information 3
Genes (27): ADK C1QTNF6 CPEB2 F3 FAM117A FARSA FBXO28 GGA2 KCNA3 LMBR1 MMS19 NEFM PANX1 PIGW PLSCR1 POU5F1 PRKAG2 SLC39A10 STAT2 STAT3 TEAD1 TIMP4 URM1 UROD ZMYM2 ZNF217 ZSWIM6

Column: 41598_2023_30892_MOESM3_ESM.xlsx-GSE44770-Unnamed_72
Caption: infection (Fig. 1a and Supplementary 1). Pathway Analysis of upregulated genes showed AGE-RAGE and p5**3**  Supplementary Information 3
Genes (27): ARF1 ATAD2 B3GALT1 CLDN23 DYNLL2 EDA2R EZH2 FGFBP3 FOS GPR39 GPRC5A KCNA6 MICALL2 NAB2 OSBPL1A PAX6 PKN2 POFUT1 PRKAG1 PSMB3 SAMD1 SAMD4A SLC7A7 SMPD1 TUBA1A TUBA1C WNT8A

Column: 41598_2023_30892_MOESM3_ESM.xlsx-GSE44770-Unnamed_73
Caption: infection (Fig. 1a and Supplementary 1). Pathway Analysis of upregulated genes showed AGE-RAGE and p5**3**  Supplementary Information 3
Genes (28): ABCC10 AP3S1 ARPC1B BATF3 BBC3 COQ10B DLGAP2 EZH2 FBXW4 GOLM2 HEY1 LGR4 MEF2D MRPS17 PHACTR1 PICK1 RPLP2 SLC18A1 SLC39A14 SLC7A2 SLC7A3 SMPD4 STX6 TMEFF1 TMEM33 TMEM62 ZNF77 ZSWIM4

Column: 41598_2023_30892_MOESM3_ESM.xlsx-GSE44770-Unnamed_74
Caption: infection (Fig. 1a and Supplementary 1). Pathway Analysis of upregulated genes showed AGE-RAGE and p5**3**  Supplementary Information 3
Genes (26): ANXA4 APEX2 CASC3 CENPT COQ10A DLGAP4 DUSP6 EGFR FASTK IL12RB2 INCENP JPH2 MAN1A1 MED10 MRPL39 PIGV PMS2 RRP12 SH3GLB1 SLC18A1 TMC1 TMEFF2 TOP2B TRIM71 TRUB2 YPEL2
